Paper: PMC12230086
Source: Rummagene, which extracts columns of genes from supplementary tables. Genes are given as human symbols even where the study used another organism, and not in the table's order.

Column: fmed-12-1613657.nxml-Table_1-Target
Genes (5): MMP2 MAPK1 MMP9 STAT3 EGFR
